Paper: PMC10789043
Gene lists read by software from the paper's tables and supplementary files (Rummagene). Names were converted to human gene symbols, whatever the organism studied; row order is not kept.

Column: 13059_2024_3169_MOESM2_ESM.xlsx-Table_S1-Unnamed_5
Genes (36): APOA4 CDC5L CLCA1 CLTC COPA CSE1L DDX47 DHX8 DMRT1 EFTUD2 EIF3A EIF4A1 GK2 GSPT1 JAK1 KRT38 LHX3 MCM7 MMP20 NCBP1 NUTF2 PDILT PNLIPRP1 PSMB6 RBM22 RUVBL2 SF3A1 SF3B3 SLC22A12 SLC39A12 SLC6A18 SMC2 TGM6 TRIM60 USP29 VCP
